Gene lists read by software from the paper's tables and supplementary files (Rummagene). Names were converted to human gene symbols, whatever the organism studied; row order is not kept.

Genes (15): GTF2H4 RAD23B RPA1 RPA2 CCND1 CDKN2A ERCC1 PARP1 ERCC2 ERCC5 LIG1 XRCC1 GTF2H1 RPA3 GTF2H3
Column: v1.xml-Table_2-Gene

Paper: PMC3289753
